Source: Rummagene, which extracts columns of genes from supplementary tables. Genes are given as human symbols even where the study used another organism, and not in the table's order.

Genes (219): EGFR, MSH3, H1-2, SETD2, RNF43, ROS1, RNF111, SPOP, PMS1, IRF2, DDX3X, PMS2, RAC1, CDK12, WT1, ZFP36L2, AXIN1, MAP2K1, KMT2D, FAT1, ZNF750, PTEN, TBL1XR1, CTNND1, ARID1A, AMER1, CNOT9, CACNA1A, CDKN2A, ACVR2A, B2M, CCND1, DNMT3A, EGR3, BRD7, CASP8, PIK3R2, RHOA, EPHA2, OXA1L, RBM10, SMAD2, BCL2, MAP3K1, AKT2, RIT1, RET, VHL, HRAS, SCAF4, SMAD4, PTMA, KRAS, SOS1, SF1, RHEB, FGFR1, GNA11, SF3B1, RARA, MLH1, NOTCH1, RPL5, MAP2K4, SETBP1, H3-5, SIN3A, CDK4, TBX3, TGFBR2, GATA3, KMT2A, PTPN11, USP9X, PIK3CG, FGFR2, KMT2B, ACVR1B, SMARCA4, FUBP1, STAG2, ATXN3, FGFR3, PPP2R1A, JAK3, GTF2I, KMT2C, CDKN1A, H3-3A, AJUBA, GPS2, POLE, RPL22, ARHGAP35, MSH2, HGF, IDH1, BRCA2, GNAQ, ATR, MTOR, ESR1, ABL1, STK11, MBD4, GRIN2D, MGMT, NRAS, KDM6A, POLQ, SOX17, CBFB, CDKN1B, AKT1, CHD8, INPPL1, FOXA1, CDKN2C, NIPBL, NOTCH2, ATF7IP, ATM, CREBBP, ARAF, ASXL2, PSIP1, CHEK2, MGA, PIK3CB, HLA-A, HLA-B, DDR2, MAPK1, RB1, PCBP1, EZH2, UNCX, RAF1, ATRX, NSD1, CYSLTR2, JAK1, PGR, MYD88, BRCA1, LEMD2, BAP1, MET, ASXL1, KDM5C, PAX5, POLD1, CTNNB1, SMARCA1, AKT3, ELF3, AXIN2, APC, EPHA3, EIF1AX, PIK3R1, IRF6, KLF5, CUL3, NCOR1, FOXL2, MACF1, U2AF1, ZC3H12A, RUNX1, FOXA2, JAK2, ERBB3, CUL1, ALK, NF2, NF1, ARID2, PDGFRA, SOX9, PTCH1, EEF2, CHD4, IL7R, KNSTRN, PTPRC, NFE2L2, THRAP3, EEF1A1, BCOR, ERCC2, PLXNB2, KRT222, CDH1, RASA1, TSC1, ERBB2, PIK3CA, CTCF, TCF12, FBXW7, PLCB4, EP300, TLR4, KEAP1, KIT, GNAS, PBRM1, IDH2, BRAF, AR, KANSL1, TP53, DAZAP1, CIC, MYC, SRSF2, TRAF3, CHD3
Column: 41598_2024_75888_MOESM1_ESM.xlsx-Driver_Genes-Gene

Genes (194): KEAP1, ARID2, ERBB2, KANSL1, PAX5, PBRM1, FGFR3, ZNG1C, H3-3A, HLA-A, RNF43, SOS1, MACF1, MGMT, EEF1A1, RBM10, PIK3R1, PGR, GNA11, AKT1, CTCF, PLXNB2, GPS2, DDX3X, FOXA2, CDKN1A, KMT2D, HGF, STK11, EGFR, IDH2, ZC3H12A, CDK12, EIF1AX, LEMD2, SETBP1, ALK, JAK3, ZFP36L2, SCAF4, ARHGAP35, KMT2A, ELF3, APC, CHD4, CHD8, TGFBR2, DNMT3A, KDM6A, NRAS, AXIN2, MGA, KIT, IL7R, CREBBP, ACVR2A, KLF5, CDKN2A, CUL1, SOX17, NSD1, ARID1A, JAK2, PMS1, CHD3, JAK1, ZNF750, SETD2, ATXN3, NOTCH2, ERBB3, MAP3K1, BRCA1, BRCA2, PTEN, CDKN1B, RAC1, KRAS, MAP2K1, CTNNB1, GNAS, BAP1, CDH1, RPL22, SMAD2, RHEB, SF3B1, NOTCH1, BRAF, KMT2C, PIK3CG, RB1, AXIN1, PSIP1, RHOA, POLE, BRD7, PIK3CA, H3-5, RNF111, TBL1XR1, PIK3R2, WT1, ABL1, ASXL1, ARAF, MSH3, ATM, CCND1, BCL2, SF1, EPHA3, DAZAP1, H1-2, ASXL2, IRF6, CTNND1, CIC, TSC1, EP300, SMARCA1, AJUBA, CACNA1A, ATF7IP, MAP2K4, UNCX, PTPRC, GRIN2D, PTCH1, FGFR1, SOX9, FAT1, POLQ, KRT222, HRAS, USP9X, ZNG1E, TLR4, TBX3, PMS2, GATA3, RUNX1, RASA1, KDM5C, IRF2, ESR1, TP53, BCOR, INPPL1, FOXA1, SMAD4, CDKN2C, U2AF1, KMT2B, MLH1, ATR, SPOP, TRAF3, FUBP1, ACVR1B, GNAQ, SMARCA4, PPP2R1A, B2M, MAPK1, NF2, NIPBL, EEF2, VHL, MYC, EGR3, FGFR2, MTOR, RPL5, PIK3CB, CHEK2, RAF1, RARA, NF1, ERCC2, AR, EPHA2, PTPN11, STAG2, CDK4, THRAP3, ATRX, FBXW7, CBFB, NCOR1, TCF12, HLA-B, SIN3A, AMER1
Column: 41598_2024_75888_MOESM2_ESM.xlsx-Figure2-Unnamed_4

Genes (194): STAG2, JAK3, BRAF, TBX3, CDKN1A, MAP3K1, B2M, UNCX, PPP2R1A, MLH1, KMT2D, CIC, DNMT3A, PSIP1, KANSL1, NOTCH2, ZNF750, HGF, RBM10, JAK1, EGFR, AR, POLQ, PAX5, BRD7, AKT1, PGR, SMAD2, CHD8, MTOR, ATXN3, WT1, GNAS, PIK3CG, KEAP1, IL7R, NF2, H1-2, HLA-A, SPOP, SF3B1, CUL1, H3-3A, RPL5, PTPRC, SMARCA4, FBXW7, KMT2C, AXIN2, TRAF3, EPHA2, SOX17, PIK3CB, PMS2, NCOR1, ABL1, FOXA2, RHEB, LEMD2, CDK12, BCOR, TP53, PTEN, KLF5, SETD2, U2AF1, ERBB2, GNA11, RAF1, CREBBP, TLR4, RASA1, CDKN2A, THRAP3, GATA3, ARID2, RAC1, KMT2B, GRIN2D, MAP2K1, CDKN2C, PBRM1, STK11, RARA, ELF3, IDH2, CDK4, MYC, ATM, CHD4, SMARCA1, EGR3, SMAD4, ATR, HLA-B, KRAS, AJUBA, FGFR1, RB1, FUBP1, EP300, MSH3, SETBP1, IRF6, BRCA2, SOS1, MAPK1, NSD1, GTF2I, PTPN11, POLE, ASXL1, NF1, CACNA1A, ACVR1B, KRT222, ALK, CDH1, RHOA, RNF43, JAK2, MGMT, EEF1A1, INPPL1, NRAS, RUNX1, CHEK2, ATRX, GPS2, TCF12, CCND1, RPL22, ERBB3, EIF1AX, SCAF4, KDM5C, ZFP36L2, VHL, AMER1, CHD3, MGA, ERCC2, MACF1, ESR1, ACVR2A, TGFBR2, PIK3R1, IRF2, ATF7IP, H3-5, APC, KMT2A, ZNG1E, CTCF, DDX3X, SF1, PIK3R2, ZC3H12A, MAP2K4, NIPBL, CTNNB1, FGFR2, CBFB, PLXNB2, SOX9, NOTCH1, ARAF, PMS1, ARID1A, AXIN1, HRAS, SIN3A, KDM6A, FOXA1, CDKN1B, DAZAP1, TBL1XR1, BRCA1, FGFR3, BCL2, CTNND1, EEF2, FAT1, USP9X, PIK3CA, ASXL2, PTCH1, EPHA3, TSC1, KIT, RNF111, GNAQ, ARHGAP35, BAP1
Column: 41598_2024_75888_MOESM2_ESM.xlsx-Figure2-Unnamed_5

Paper: PMC11513084
